Paper: PMC9588668
Gene lists read by software from the paper's tables and supplementary files (Rummagene). Names were converted to human gene symbols, whatever the organism studied; row order is not kept.

Column: ADHM-11-2200849-s001.pdf-4-Gene_names
Genes (34): ANXA2 ANXA5 APBB1IP APPL2 ATP1A1 ATP6AP2 C2 CD38 CDA CHMP4C CORO1C CTSD DBNL DYSF EHBP1L1 GLRX IL17RA ITGAL ITGAM ITGAX ITGB2 LGALS9 LRRC25 MELTF NUCB1 PEPD PLEKHO2 SAMSN1 STX11 STXBP3 THBD TIPE2 TNFAIP2 TREM1

Column: ADHM-11-2200849-s001.pdf-5-ACTN1
Genes (38): AIF1 ANPEP ANXA1 ANXA4 AP3B1 CAMP CANX CAPN1 CFD CORO1B DNPH1 DOCK8 DTX2 ERBIN FAM3C FBP1 FGR GPSM3 HACL2 HCLS1 HDGFL2 IQGAP3 ITGA3 PIP5K1A PTPRC PTPRG PYCARD RAB4B RASAL3 RGCC RNF130 ROCK1 RSU1 SPAG1 TKT TWF2 VCL VPS25
